Source: Rummagene, which extracts columns of genes from supplementary tables. Genes are given as human symbols even where the study used another organism, and not in the table's order.

Genes (27): ANXA1, CCL2, CCR5, CHRM3, CXCR4, GNAI2, HIF1A, ID2, IL15, IL16, IL1B, IL6, JAK1, LASP1, MAPK3, MYH9, PTGER2, PTK2B, PTPRC, RET, SOCS3, STAT1, STAT2, STAT3, TLR2, VEGFA, XDH
Column: pone.0049769.s007.xlsx-Data-Unnamed_1
Caption: participate in biological functions governed by that specific gene set in the observed data (**Table S5**)  Leading-edge genes from GSEA. (XLSX)  Click here for additional data file

Genes (36): ANKRD12, ANXA2, BCL3, CCL2, CD33, CHUK, CSF3R, CTNNB1, CXCL1, CXCR4, GNAI2, HCLS1, IL16, IL18, IL1B, IL6, ITGA4, ITGB2, JAK1, LCP2, MAP2K1, MAPK3, MARCKS, MMP9, NCK1, PRKCD, PXN, RASSF5, ROCK1, SOCS3, STAT3, STK4, SYK, TFF1, TIMP2, TNFSF14
Column: pone.0049769.s007.xlsx-Data-Unnamed_2
Caption: participate in biological functions governed by that specific gene set in the observed data (**Table S5**)  Leading-edge genes from GSEA. (XLSX)  Click here for additional data file

Genes (49): ACKR3, AGO2, AGO3, AGO4, APP, B2M, CAMP, CCL2, CCL5, CD40LG, CD74, COL2A1, CXCL12, DPP4, EPAS1, ESR2, FOXC2, GAD1, GH1, GNAI2, GNAQ, HBEGF, HGF, HIF1A, ID2, ID3, IFNG, IGF1R, IL15, IL16, IL1B, IL6, IL7, IRF4, ITCH, JAK1, JAK3, MAPK1, MAPK3, MATK, NFKB1, POMC, PTPN11, PTPRC, RET, STAT1, TLR2, TNF, UBC
Column: pone.0049769.s007.xlsx-Data-Unnamed_5
Caption: participate in biological functions governed by that specific gene set in the observed data (**Table S5**)  Leading-edge genes from GSEA. (XLSX)  Click here for additional data file

Genes (71): ACKR3, ACP5, ADAM10, ANXA2, APP, ARPC4, AXL, BCL2L1, BCL3, CANX, CCL2, CCL5, CCND1, CCR4, CD247, CD3G, CD44, CDH1, CPSF1, CREB1, CSF3R, CXCL1, CXCL12, CXCR6, DMPK, DOCK9, DPP4, DPYSL2, EBF1, ESR2, FOXO1, FYN, GAD1, GJA1, GNAI2, GSR, HCLS1, ICAM1, IFNG, IL16, IL1A, IL1B, IL6, ITGAL, ITK, JAK1, JAK3, JMJD1C, MAP2K1, MAPK1, MAPK14, MAPK3, MMP11, MMP9, NFKB1, NR4A1, PTGS2, PTPN11, PXN, RAC1, RAP2A, RET, RGS16, ROCK1, RYR3, SDC4, SORBS3, STAT4, TNF, TNFRSF1B, ZAP70
Column: pone.0049769.s007.xlsx-Data-Unnamed_6
Caption: participate in biological functions governed by that specific gene set in the observed data (**Table S5**)  Leading-edge genes from GSEA. (XLSX)  Click here for additional data file

Genes (194): ACKR3, ACVRL1, ADA, AGO1, AGO2, AGO3, AGO4, AKT1, ANKS1B, ANXA1, APP, ARRB2, ASCL2, ATP8A2, B2M, BACH1, BAX, BCR, BDNF, BRD2, CALCA, CAMP, CCL2, CCL4, CCL5, CCND1, CCR2, CCR5, CD14, CD28, CD4, CD40LG, CD74, CD9, CDH1, CDH2, CDKN1C, CEBPA, CHRM3, CHRNA7, COL1A1, COL2A1, CRK, CSF2, CSF3, CXCL10, CXCL12, CXCL3, CXCL8, CXCR1, CXCR4, DICER1, DLX5, DPP4, EGF, EGR1, ELANE, EPAS1, EPHB4, EPO, ESR1, ESR2, F2, F3, FGF2, FOXC1, FOXC2, GAD1, GFI1, GH1, GNAI2, GNAQ, GNB1, GRK3, HBEGF, HGF, HGS, HIF1A, HLA-C, HMGA2, HSP90AA1, ICOS, ID1, ID2, ID3, IFNG, IFNL2, IGF1, IGF1R, IGF2, IKBKB, IL10, IL13, IL15, IL16, IL19, IL1B, IL2, IL3, IL4, IL5, IL6, IL7, INHBA, INSR, IRF4, IRF5, ITCH, ITGB2, JAK1, JAK2, JAK3, JUNB, KIT, KITLG, KLF2, LASP1, MAPK1, MAPK3, MATK, MMP13, MSX2, MTOR, MYB, MYBL2, MYC, MYH9, NFKB1, NFKB2, NFKBIA, NLRP12, NQO1, NQO2, OPRK1, OPRM1, PAX7, PDGFD, PDX1, PGK1, PGR, PIK3CG, POMC, PPIA, PRDM1, PTEN, PTGER2, PTGS2, PTH, PTK2, PTK2B, PTPN11, PTPN6, PTPRC, PXN, RELA, RET, RUNX2, SELL, SELP, SELPLG, SMARCB1, SNAI2, SNF8, SOCS3, SP7, SRF, ST13, STAM, STAMBP, STAT1, STAT2, STAT3, STAT5B, TAC1, TFF1, TGFB1, TLN1, TNF, TNFRSF10A, TNFRSF10B, TNFRSF10C, TNFRSF10D, TNFRSF8, TNFSF10, TP53, UBC, USP14, USP8, VEGFA, VHL, XDH, YY1, YY2, ZBTB16
Column: pone.0049769.s003.xls-Sheet1-Supplemental_Table_S1
Caption: which we selected from the database of Ingenuity Pathway Analysis (IPA, Ingenuity Systems, www.ingenuity.com) (**Table S1**)  Updated defined gene sets for GSEA. (XLS)  Click here for additional data file

Genes (310): ACAN, ACKR3, ACOX1, ACP5, ACTA2, ADAM10, ADRB3, AFP, AKT1, ANKRD12, ANKS1B, ANXA2, APC, APP, ARAF, ARPC4, ATRX, ATXN3, AVP, AXL, BAD, BAX, BCAR1, BCL2, BCL2L1, BCL3, BMP1, BMPR2, CA2, CANX, CBL, CCL11, CCL2, CCL4, CCL5, CCND1, CCNT1, CCR10, CCR2, CCR4, CCR5, CD247, CD33, CD36, CD3G, CD4, CD40, CD44, CD47, CD69, CD82, CD9, CDC42, CDH1, CDK2, CDK9, CELF1, CHUK, CLEC11A, CPSF1, CREB1, CREBBP, CRK, CRKL, CSF3, CSF3R, CTNNB1, CTSG, CTSK, CXCL1, CXCL10, CXCL12, CXCL8, CXCR4, CXCR6, CYP2A6, CYP2C18, CYP2C9, CYP2D6, CYP3A5, DAD1, DAZAP2, DLX5, DMPK, DNAAF4, DOCK9, DPP4, DPP8, DPYSL2, EBF1, EGFR, EGR1, EHMT2, ELANE, ERBB2, ERBB3, ERBB4, ERCC1, ESR1, ESR2, EXOSC6, FANCC, FLNA, FN1, FOS, FOXO1, FYN, GAD1, GAS2, GHR, GJA1, GNAI2, GNAO1, GNB1, GOPC, GSK3B, GSR, HCLS1, HGS, HIF1A, HIPK3, HMGB1, HNRNPD, HRAS, ICAM1, ID1, IFNAR2, IFNG, IFNGR2, IKBKB, IKBKG, IL10, IL15, IL16, IL17RA, IL18, IL1A, IL1B, IL2, IL6, IRF3, IRF6, ITGA4, ITGAL, ITGAX, ITGB1, ITGB2, ITGB3, ITGB4, ITK, JAK1, JAK2, JAK3, JAM2, JAM3, JMJD1C, JUN, JUNB, KIT, KRAS, LAT, LCK, LCP2, LIMK1, LMNB1, LOXL2, LTBR, LTK, LYN, MAFK, MAP2K1, MAP2K2, MAPK1, MAPK12, MAPK14, MAPK3, MAPK8, MAPK8IP2, MAPRE3, MARCKS, MMP1, MMP11, MMP13, MMP14, MMP2, MMP25, MMP3, MMP9, MSH6, MSX2, MYC, MYD88, MYL12B, NCK1, NFKB1, NFKB2, NFKBIA, NLRP12, NOS1, NOS3, NPHS1, NQO1, NQO2, NR2F6, NR4A1, NRAS, NUMA1, OSM, PCDH1, PF4, PGK1, PGR, PKD1, PLAU, PPARA, PPEF1, PPEF2, PPIA, PRKCD, PSMD4, PTGS2, PTH, PTK2, PTK2B, PTPN11, PTPN6, PXN, RAC1, RANGAP1, RAP1A, RAP2A, RASGRP1, RASSF5, RBM14, RCE1, RELA, RELB, RET, RGS16, RGS18, RHOA, RNF40, ROCK1, RPS6, RPS6KA1, RPS6KA3, RPS6KB1, RUNX2, RUNX3, RYR1, RYR2, RYR3, SDC4, SEPTIN7, SH2D2A, SHC1, SKIL, SNAI2, SOCS1, SOCS3, SORBS3, SP1, SP7, SRC, SSBP1, ST13, STAM, STAT2, STAT3, STAT4, STAT5B, STK4, STRAP, SULF2, SYK, TDG, TFF1, TGFB1, THBS1, THBS2, TIMP1, TIMP2, TLN1, TNF, TNFRSF10A, TNFRSF10B, TNFRSF10C, TNFRSF10D, TNFRSF11A, TNFRSF11B, TNFRSF1B, TNFSF10, TNFSF11, TNFSF14, TP53, TXK, TYK2, VAV1, VCAM1, VCAN, VEGFA, VHL, VTN, WNT3A, WNT5A, XRCC3, XRCC5, YWHAB, ZAP70, ZBTB16
Column: pone.0049769.s003.xls-Sheet1-Unnamed_1

Genes (35): ABL1, BCR, BTK, CSF1, CSF3, DOK1, DOK2, EGFR, EIF2AK1, FOXO3, HOXA9, IKBKB, IL10, IL18, IL4, KITLG, KMT2A, MAP2K7, MAPK8, MECOM, MEIS1, MLLT1, MLLT3, MYC, PBX1, PIK3R1, RAC2, RAF1, RB1, SRC, STAT3, TNF, TP53, TRAF3, VASP
Column: pone.0049769.s003.xls-Sheet1-Unnamed_2

Genes (76): AKT1, ATM, AURKB, BAX, BCL2, BCL2L1, BIRC5, CCL3, CCNE1, CCNE2, CDK2, CDKN1A, CDKN1B, CDKN1C, CSF1, CSF2, CSF3, CSNK2A1, CSNK2A2, CTNNB1, CXCL12, DKK1, E2F1, E2F2, E2F4, E2F5, EGF, EGFR, EPO, EPOR, FANCC, FGF2, FLT3LG, FOS, FOXO3, GATA1, HIPK2, HOXB3, HOXB4, IFNG, IGF1, IKZF1, IKZF3, IL2, IL3, IL6, IL7, ITGB1, KITLG, LEF1, MAD1L1, MAD2L1, MYB, MYC, NUMB, OSM, PPM1D, PRKDC, PTEN, PTPRC, RAPGEF1, RB1, RBL1, SH2B3, SPI1, STAT4, STAT6, TAL1, TGFB1, THPO, TNF, TP53, TSLP, TYROBP, WNT3A, WT1
Column: pone.0049769.s003.xls-Sheet1-Unnamed_3

Genes (289): ABCC4, ABL1, ADA, ADORA2A, ADRB1, AGER, AGT, AHSP, AKT1, APAF1, ATF7, ATM, ATP8A2, BAD, BAK1, BAX, BBC3, BCL11B, BCL2, BCL2A1, BCL2L1, BCL2L11, BID, BIRC5, BLM, BMF, BMP4, BNIP3L, BRCA1, BTK, CALCA, CASP1, CASP2, CASP3, CASP7, CASP8, CASP9, CBFB, CBL, CCL3, CCL4, CCL5, CD28, CD3E, CD4, CD44, CD48, CD59, CD8A, CDK2, CDKN1A, CDKN2A, CHEK1, CHEK2, CHUK, CITED2, CLEC11A, CRP, CSF1, CSF2, CSF2RA, CSF3, CTNNB1, CTSB, CUL9, CXCL12, CXCL8, DDIT4, DFFA, DKK1, DLK1, DNAJA3, DNASE2, DOK2, DTX1, DUSP4, E2F1, EBAG9, EFNA1, EFNB1, EGF, EGR1, EGR3, EIF2AK2, EP400, EPO, EPOR, ETS1, ETS2, FADD, FAIM, FANCA, FANCC, FAS, FASLG, FCGR2B, FLI1, FLT3LG, FOS, FOXO3, FOXO4, FYN, GADD45A, GADD45B, GAPDH, GATA1, GATA2, GFI1, GFI1B, GZMA, GZMB, H1-2, HAX1, HDAC1, HDAC2, HIPK2, HLF, HMGB3, HOXA3, HOXB4, HRK, ID3, IFNG, IGF1, IGFBP3, IKBKB, IKZF1, IL10, IL15RA, IL18, IL1B, IL2, IL3, IL3RA, IL4, IL6, IL7, INPP5D, IP6K2, ITGB1, JAG2, JAK1, JAK2, JAK3, JUN, KIFAP3, KITLG, KLF13, KLRK1, KMT2A, LCN2, LEF1, LEP, LGALS1, LGALS3, LY9, LYL1, MAD1L1, MAP2K4, MAP2K5, MAP2K6, MAP3K2, MAP3K7, MAPK8, MAPK9, MCL1, MDM2, MECOM, MEIS1, MPL, MT1E, MT2A, MXD1, MXD3, MYB, MYBL2, MYC, MYH11, NCR1, NCR2, NCR3, NFIL3, NFKBID, NOTCH1, NQO1, NQO2, NR3C1, NR4A1, NR5A1, OLR1, OSM, P2RX7, PALLD, PARP1, PAX1, PCBP2, PERP, PF4, PIGA, PIK3CD, PIK3CG, PIM1, PIM2, PLCG2, PMAIP1, PML, PNP, PPBP, PRF1, PRKDC, PROK1, PROK2, PTCRA, PTPN11, PTPRC, RAF1, RAG1, RAG2, RARA, RB1, RELA, RIPK1, RNASEL, RORC, RUNX1, RUNX1T1, SATB1, SFRP2, SH2D1A, SH2D1B, SLAMF6, SLAMF7, SLC29A2, SLC46A1, SMAD3, SMAD5, SMAD7, SMARCA4, SMARCC1, SMO, SMPD1, SNAI2, SOX11, SOX17, SOX4, SPHK1, SPP1, SRC, ST14, STAM, STAM2, STAT5A, STAT5B, STUB1, TAC4, TAL1, TBXA2R, TCF3, TCF7, TCL1A, TGFB1, TGM2, THPO, THRA, TMEM109, TNF, TNFRSF1A, TNFRSF1B, TNFRSF25, TNFSF10, TNFSF13B, TOP2A, TP53, TP73, TRAF2, TRAF3, TRAF3IP2, TSLP, TWSG1, TYK2, TYMP, VEGFA, WAS, WNT1, WNT4, WNT5A, XIAP, XRCC5, ZC3H8
Column: pone.0049769.s003.xls-Sheet1-Unnamed_4

Genes (153): ABL1, ADAR, ARHGAP1, ARID3A, ARID4A, ARID4B, ASXL1, ATF2, ATF4, ATF7, B4GALT1, BCR, BLM, BLNK, BMI1, CARD11, CBFA2T3, CCND1, CCND2, CCND3, CD22, CD247, CD34, CD3E, CD3G, CD4, CD5L, CD79A, CD79B, CD8A, CDK2, CDK4, CDK6, CEBPA, CEBPE, COL10A1, CREBBP, CSNK2A1, CXCL10, CXCL9, DCK, DIDO1, DLK1, E2F1, E2F4, EGR1, ELF4, EP400, EPB41, EPOR, ERN1, FANCC, FASLG, FES, FGF2, FLI1, FLT3LG, FOXO3, GATA1, GFUS, GRAP2, HIP1, HMGB3, HOXA9, ICAM2, ID2, ID3, IKBKG, IKZF1, IL10, IL2, IL2RB, IL2RG, IL31RA, IL6, INPP5D, IRF4, IRF8, ITGB2, ITPKB, JAK2, KAT6A, KCNA3, KCNN4, KDM5A, KLF1, KLF2, KMT2A, KMT2E, LCK, LYN, MALT1, MCL1, MECOM, MED1, MMP9, MPL, MXD1, MYB, MYC, NFE2, OPRM1, PBX1, PHC1, PIM1, PIM2, PIM3, PLCG2, POU2AF1, PRDX2, PRKDC, PTPN22, PTPRC, PTPRJ, RAG1, RBL1, RELB, RHOH, SAC3D1, SELE, SELP, SENP1, SH2B3, SLA, SLC4A1, SLC4A4, SLC7A1, SOD1, SOX4, SPI1, STAT1, STAT5B, STEAP3, SYK, TAL1, TCEA1, TCF3, TGFB1, THPO, TNFRSF11A, TNFRSF13C, TNFRSF9, TNFSF10, TP53, TYK2, ULK1, VAV1, VPREB1, WAS, XRCC6, ZC3H12A, ZFPM1, ZNF385A
Column: pone.0049769.s003.xls-Sheet1-Unnamed_5

Genes (99): AGER, ANGPT1, ATP8A2, BDNF, BMI1, BTK, CASP3, CCL13, CCL19, CCL20, CCL21, CCL25, CCL3, CCL4, CCR2, CD2, CD3E, CD4, CD47, CD58, CDKN1B, CSF2, CSF3, CXCL10, CXCL12, CXCL9, CXCR3, E4F1, ELN, EPO, F2, F2R, FANCC, FAS, FGF2, FLT3LG, FN1, FYB1, FYN, GMNN, HGF, HMGB1, HOXB4, ICAM1, IFNG, IGF1, IGF2, IKZF1, IKZF3, IL11, IL2, IL2RA, IL3, IL4, IL6, IL7, IRF8, ITGA1, ITGA2, ITGA4, ITGAL, ITGB1, ITGB2, ITGB3, KITLG, LFNG, LIF, LIFR, MAEA, MKNK1, MKNK2, MSR1, MYB, MYC, OLR1, P2RX7, PECAM1, PRL, PTH, PTHLH, PTK2B, PTPRC, RAC2, RAP1GAP, RARA, RGS1, RHOA, SH2B3, SIRPA, SRC, TGFB1, THPO, TNF, TNFSF11, TSLP, VEGFA, WDTC1, WNT4, ZAP70
Column: pone.0049769.s003.xls-Sheet1-Unnamed_6

Genes (8): BBC3, CDKN2A, CTLA4, RIPK1, TNFRSF1A, TNFRSF1B, TP53, TRAF2
Column: pone.0049769.s003.xls-Sheet1-Unnamed_7

Genes (469): ABI1, ABL1, ACHE, ADAM17, ADAMTS7, ADAR, ADIPOQ, AFAP1L1, AGO2, AKT1, AKT2, ALOX15, APAF1, ARID4A, ARID4B, AXIN1, AXL, BAIAP2, BAX, BBC3, BCHE, BCL11B, BCL2, BCL2L1, BCL2L11, BCR, BDNF, BIRC5, BLK, BLM, BLNK, BMP2, BMP3, BMP4, BMP7, BRCA1, BSG, BTG1, BTG2, BTK, CALCB, CASP8, CBFB, CBL, CCL2, CCL20, CCL23, CCL24, CCL3, CCL4, CCND1, CCND2, CCND3, CCR9, CD163, CD2, CD22, CD247, CD28, CD3D, CD3E, CD3G, CD4, CD40, CD40LG, CD44, CD74, CD79A, CD79B, CD83, CD86, CD8B, CDK13, CDK2, CDKN1A, CDKN1B, CDKN1C, CDKN2A, CDKN2B, CEBPA, CEBPB, CHRD, CLEC11A, CMKLR1, CREB1, CREBBP, CSF1, CSF1R, CSF2, CSF2RB, CSF3, CSF3R, CSNK2A1, CSNK2A2, CTBP1, CTCF, CTF1, CTNNB1, CXCL10, CXCL12, CXCL3, CXCL8, CXCR4, DHH, DKK1, DLL1, DLL4, DNAJA3, DOK1, DRD3, DTX1, E2F1, E2F2, E2F4, EBF1, EDN1, EFNB1, EGF, EGFR, EGR1, EGR2, EGR3, EIF2AK2, ELL, ENG, EPAS1, EPHA4, EPO, EPOR, ERG, ESR1, ETS1, ETS2, ETV6, EWSR1, EXTL1, F5, FADD, FANCA, FANCC, FAS, FCGR2B, FGF2, FGF8, FGFR2, FLI1, FLT3, FLT3LG, FOSL1, FOXO3, FOXO4, FST, FYB1, FYN, GABPA, GATA1, GATA2, GATA3, GDF15, GDF2, GDF6, GFI1, GFI1B, GNA15, GNRH1, GP1BA, GRAP2, GSK3B, H4C1, HGF, HHEX, HIF1A, HIPK2, HMGA1, HMGB2, HMGB3, HOXA10, HOXA5, HOXA9, HOXB3, HOXB4, HOXB7, HOXD4, HRAS, HTT, ICAM2, ID1, ID3, IFNA16, IFNAR1, IFNAR2, IFNG, IGF1, IGFBP3, IKBKG, IKZF1, IL10, IL11, IL13, IL15, IL15RA, IL17A, IL1A, IL1B, IL2, IL27, IL2RA, IL2RB, IL2RG, IL3, IL32, IL33, IL4, IL4R, IL6, IL6R, IL6ST, IL7, IL7R, IL9, INHBA, INPP4A, IRF1, IRF8, ITGA1, ITK, JAG2, JAK1, JAK2, JAK3, JAM3, JUNB, KCNJ2, KDM1A, KIT, KITLG, KLF2, KLF4, KMT2A, KMT2E, L3MBTL1, LAT, LAT2, LAX1, LCK, LCN2, LCP2, LDB1, LEF1, LFNG, LIF, LIG4, LMO2, LONP1, LOX, LPIN1, LRRC17, LTA, LYL1, LYN, MAD1L1, MAFG, MAP2K4, MAP3K7, MAP4K1, MAPK1, MAPK14, MAPK3, MAX, MCL1, MDM2, MECOM, MED1, MEF2C, MEIS1, MERTK, MESP1, MLF1, MLLT10, MLLT3, MMP9, MPL, MSX2, MYB, MYC, MYCT1, MYH11, MZF1, N4BP2L2, NFATC3, NFE2, NFKBID, NFYA, NGF, NOG, NOTCH1, NPPA, NPY1R, NQO1, NR1H2, NR5A1, NUP98, OLR1, OSM, PAG1, PALLD, PATZ1, PAX5, PBX1, PCGF2, PDCD1, PDGFRA, PDPK1, PECAM1, PENK, PF4, PGF, PHC1, PICALM, PIK3CD, PIK3CG, PIK3R1, PIM1, PIM2, PIWIL2, PLCG2, PLSCR1, PML, PNP, PPARG, PRDM1, PRKCA, PRKD1, PRKDC, PROX1, PTEN, PTGS2, PTK2B, PTPN1, PTPN11, PTPN6, PTPRC, PTPRO, RAC2, RAF1, RAG1, RAG2, RARA, RARRES2, RASGRP1, RB1, RBL2, RBM15, RCOR1, REL, RELA, RGL4, RNF112, ROR2, RPL22, RPS19, RPS6, RPS6KA1, RUNX1, RUNX1T1, RUNX2, RXRA, S1PR1, SATB1, SCIN, SH2B3, SHC1, SHH, SIRPA, SIT1, SLC37A4, SLC46A1, SMAD3, SMAD5, SMAD7, SMARCA4, SMARCA5, SMARCB1, SMO, SNAI2, SOCS1, SOCS3, SOX18, SOX4, SP1, SP3, SP7, SPI1, SPIB, SPP1, SPRED2, SRF, SST, STAP2, STAT1, STAT5A, STAT5B, STK11, SYK, TAC1, TAC4, TAL1, TCF12, TCF3, TCF4, TCF7, TESC, TET2, TFRC, TG, TGFB1, THBS1, THBS2, THPO, TIMP1, TIMP3, TLR9, TLX1, TNF, TNFAIP3, TNFRSF10B, TNFRSF11A, TNFRSF11B, TNFRSF12A, TNFRSF1A, TNFRSF1B, TNFSF11, TNFSF12, TNFSF13B, TOX, TP53, TP53INP1, TRA, TRAT1, TRB, TRG, TSC22D3, TSLP, TWSG1, TYK2, TYROBP, UBE2I, UBE2N, VAV1, VAV2, VAV3, VDR, VEGFA, VPREB1, WAS, WASF2, WNT3A, WNT4, WT1, XRCC4, XRCC5, XRCC6, YY1, ZAP70, ZBTB16, ZBTB17, ZFPM1, ZFPM2, ZMYM2
Column: pone.0049769.s003.xls-Sheet1-Unnamed_8

Genes (65): AGER, ALOX15, APOE, ATG7, ATP8A2, BAX, BCL2L11, BDNF, BMF, BMP4, CCL3, CCL4, CCR9, CD79B, CDKN1B, CDKN2A, CLEC11A, CREBBP, CSF3, CXCL12, CXCR4, ERG, FANCC, FLT3LG, FOXO3, FOXO4, GAB2, HMGB3, HOXB4, IFNA2, IFNB1, IFNG, IKZF1, IKZF3, IRF8, JAK3, KMT2A, MEIS1, MSR1, MYB, MYC, NOS3, NOTCH1, NR3C2, NRP1, ORAI1, ORAI2, ORAI3, P2RX7, PDGFRA, PECAM1, PF4, RARA, RUNX1, SH3BP2, SMAD5, SMAD7, SMO, SRC, TGFB1, THPO, TIMD4, TNF, TP53, VAV1
Column: pone.0049769.s003.xls-Sheet1-Unnamed_9

Genes (294): ABL1, ACHE, ADIPOQ, AFAP1L1, AKT1, ATG7, AXIN1, BCL2, BCL2L1, BCR, BIRC5, BLM, BLNK, BMP2, BMP3, BMP4, BMP7, BNIP3L, BTG1, BTK, CALCB, CBFB, CBL, CCL2, CCL20, CCL23, CCL24, CCL25, CCL3, CCL4, CCND1, CCND2, CCND3, CD163, CD2, CD22, CD28, CD3E, CD4, CD40, CD5, CD79A, CDA, CDK2, CDKN1A, CDKN1B, CDKN1C, CDKN2A, CDX4, CEBPA, CEBPB, CLEC11A, CMKLR1, CRLF2, CSF1, CSF1R, CSF2, CSF3, CTF1, CTNNB1, CXCL10, CXCL12, CXCL3, CXCL8, DDIT3, DHH, DKK1, DLL1, DLL4, DNAJA3, DOK1, DRD3, E2F4, EDN1, EFNB1, EGFR, EGR1, EGR3, EIF2AK2, EPAS1, EPO, EPOR, ESR1, ETS2, FANCA, FANCC, FAS, FGF2, FLI1, FLT3, FLT3LG, FYB1, FYN, GATA2, GDF15, GFI1B, GNRH1, GRAP2, HES1, HGF, HIF1A, HIPK2, HOXA10, HOXA5, HOXA9, HOXB3, HOXB4, HOXB7, HOXD4, HSD3B1, HTR2B, ID2, IFNA16, IFNA2, IFNAR1, IFNAR2, IFNB1, IFNG, IFNGR1, IGF1, IGF2, IHH, IKZF1, IL10, IL11, IL13, IL15, IL17A, IL1A, IL1B, IL2, IL27, IL2RG, IL3, IL32, IL4, IL4R, IL5, IL6, IL6R, IL6ST, IL7, IL7R, IL9, INHBA, INPP4A, IRF8, ITGA1, ITK, JAG1, JAG2, JAK1, JAK2, JAK3, JUNB, KCNJ2, KIT, KITLG, KLF2, KMT2A, LAIR1, LCP2, LEF1, LFNG, LIF, LIFR, LOX, LPIN1, LTA, LYN, MAD1L1, MAFG, MAP2K4, MAPK14, MAPK3, MDM2, MECOM, MEF2C, MEIS1, MEN1, MIB1, MIF, MKNK1, MKNK2, MLLT1, MLLT3, MPL, MTHFR, MYB, MYC, MZF1, NFATC3, NFE2, NFIL3, NFKBID, NGF, NPPA, NR1H2, NUP98, PAG1, PAX5, PBX1, PCGF2, PENK, PF4, PIK3CD, PIK3CG, PIK3R1, PIM1, PIM2, PIWIL2, PLSCR1, PPARG, PRDM1, PRKD1, PROK1, PROK2, PTGS2, PTH, PTPN11, PTPN6, PTPRC, PTPRO, RAC2, RAF1, RAG1, RAG2, RAPGEF1, RARA, RARRES2, RASGRP1, RB1, RBL2, RBM15, RPS19, RPS6KA5, RUNX1, RUNX1T1, S1PR1, SELE, SH2B3, SHH, SIRPA, SLFN12L, SMAD5, SMARCA4, SNAI2, SOCS1, SOCS3, SOD1, SOX18, SPI1, SPIB, SPP1, SST, STAP2, STAT1, STAT5A, SYK, TAC1, TAC4, TAL1, TCF12, TCF3, TEK, TGFB1, THPO, THRA, TIMP3, TLX1, TNF, TNFAIP3, TNFRSF10B, TNFRSF12A, TNFRSF1A, TNFRSF1B, TNFSF10, TNFSF12, TOX, TP53, TP53INP1, TSLP, TYK2, UBE2N, VEGFA, VPREB1, WAS, WNT3A, WT1, XRCC5, ZAP70, ZBTB16, ZNF10, ZNF385A
Column: pone.0049769.s003.xls-Sheet1-Unnamed_10

Genes (106): AFAP1L1, AIRE, AKT1, ANGPT1, BCAR1, BDNF, CCL13, CCL19, CCL2, CCL20, CCL21, CCL22, CCL25, CCL3, CCL4, CCL5, CCR1, CCR2, CCR3, CCR4, CCR9, CD28, CD38, CD4, CD40LG, CD44, CD69, CSF1, CSF2, CSF3, CSF3R, CXCL10, CXCL11, CXCL12, CXCL13, CXCL3, CXCL8, CXCL9, CXCR3, CXCR4, DIAPH1, EDN1, EPO, FHL2, FLT3, FLT3LG, GAB2, HGF, HIF1A, HMGB1, ICAM1, IFNG, IGFBP3, IL11, IL2RA, IL3, IL4, IL7, INHBA, ITGA3, ITGA4, ITGA5, ITGA6, ITGAL, ITGB1, ITGB2, ITGB3, JAK2, KIT, KITLG, KLF2, LCP1, MIF, MMP14, MMP9, NOS3, NQO1, NRG1, OLR1, PDGFRA, PDGFRB, PECAM1, PF4, PGF, PLCG2, PROX1, PTHLH, RGS1, RHOA, S1PR1, SCGB1D4, SELE, SELL, SELPLG, SEMA3A, SERPINA1, SLC46A1, SPI1, SST, TGFB1, THPO, TIMP2, TNF, VCAM1, VEGFA, ZAP70
Column: pone.0049769.s003.xls-Sheet1-Unnamed_11

Paper: PMC3511491 (part 1 of 2)
